Paper: PMC5573726
Source: Rummagene, which extracts columns of genes from supplementary tables. Genes are given as human symbols even where the study used another organism, and not in the table's order.

Column: 41598_2017_10189_MOESM1_ESM.xlsx-miR-34b_down_reg_genes-ILMN_Gene
Caption: and 1001 transcripts significantly changed upon introduction of miR-34b and miR-34c, respectively (Supplementary data **S1**)  Supplementary data S1
Genes (396): SLC10A3, SNX12, EEF1A1, PDLIM7, CTDSPL, GINS3, APH1A, SLC25A38, GOLIM4, NELFCD, TNFRSF12A, HEG1, SCCPDH, CTSB, DHX40, COX7A2L, TENT5A, ACTR1A, THAP12, DDX60, BTBD3, CLDND1, PTPRU, DPAGT1, VPS36, HERC6, ID1, WASHC5, VCL, SEH1L, CREB3L2, LTA4H, CISD2, ATP1B3, RPL23A, RALA, CCT5, PPP1R11, EIF2S2, LNPK, ATP6V0A2, ADGRG1, RAD50, OSBPL9, MSN, VPS26A, MKX, MYNN, DNAJC10, PLEKHA1, TFAM, TTL, JPT1, ST6GAL1, SLC35A4, PURB, SLC7A11, HSD17B10, IGFBP1, APEX2, PYCR1, CEBPG, STX6, PNPO, ANKRD52, NQO1, SPG21, RPIA, RAB10, HYOU1, ACOX2, MED19, DIP2B, NKIRAS2, CHRAC1, USP39, TCF3, HAUS4, SKP1, LGTN, PCK2, CCNB1IP1, ARV1, ARAF, CDC14B, ZMPSTE24, MIEF1, ZZZ3, FERMT1, MET, DNAJC25-GNG10, BLOC1S5, LEF1, PSME3, GRN, LSM2, PRKAG1, ECE2, ITPRIP, IL24, MAD2L2, ACD, SNIP1, STK39, NAP1L1, HDAC1, MTMR6, RFC5, CEP55, TPBG, EIF3J, APP, PHTF2, XRCC6, ARL4A, MICB, CDK4, CERS6, CCDC59, TGFBI, ARL6IP6, FEM1A, IARS1, TRAM2, ATG9A, RRP12, LSM10, PAPSS2, ATP6V0E1, FGFRL1, ARMCX2, RAB31, FERMT2, PEF1, AP3M2, TSEN15, GALC, ELAVL1, WASF3, UGT8, CAV1, ACTL6A, SURF4, CDK6, SLC9A6, MAPKAPK3, SH3GL1, E2F5, SLC29A1, DCAF7, SLC1A5, PRSS2, AP1S2, UBE2L3, PIGW, GNG10, MMS19, PYGL, MAK16, SRI, STEAP1, CDCA7, DENND10, TACSTD2, DENND6A, PRKAR1A, VAMP3, TMED2, SLC35G1, CREG1, LRRC58, AGPAT5, SHMT1, PREPL, TRIM26, MEA1, HMGN2, ASNS, SIAH2, SINHCAF, ADAM15, ADORA2B, STK4, ISG20, NIBAN1, RPL22L1, NEDD4, OTUB2, NEU1, CD99L2, HINT3, LHFPL2, TMEM97, TGFBR2, CAPN2, STK40, AP2M1, LMAN2L, P3H2, TUBB, KDSR, IFIT1, NOTCH1, CTH, KCTD9, TUFT1, DNM1L, CCNDBP1, MTDH, RNF4, HPCAL1, TARBP2, MTHFD2, FUBP3, TRPC4AP, SSR2, ERI1, PTP4A2, EPCAM, USP3, CGGBP1, CANX, PSAT1, MCM3, NUP153, MKKS, E2F6, AP3M1, ARHGAP1, REEP5, TM2D3, NDC1, MCRIP1, EXOC6, PGRMC2, NABP2, PFKFB3, ZNF706, ADCY3, CDKN1B, DSG2, POLD3, WRN, G6PC3, VEGFA, WARS1, B4GALT3, GCLC, STMN1, RRAS2, ALDH3A2, PRDM4, H1-10, DTL, CDK19, TMEM181, SGPP1, SRA1, TSKU, NUTF2, ATF4, SNX17, PLAU, IGFBP3, ATP5PB, HERC5, EZH2, HNRNPC, PARN, HMBS, HACL1, TRIB3, DDIT4, TAP2, S100A16, AZI2, PXDN, PHGDH, RPL14, CPSF4, SLC3A2, GFM1, API5, PAPOLA, DAAM1, HEATR1, ENPP4, DUT, CERS2, HNRNPUL1, IFIT2, RPL6, SRP72, ISG15, SLC25A13, ZC3H15, OASL, TMPO, RAB21, SLC25A36, KRT86, SLC38A2, COQ9, NUP62CL, AP2S1, SLC7A5, STK26, AGR2, POLR2L, GNPDA1, LCP1, GJB2, CXCL8, HOXC8, PTPRG, KRT81, SH3D19, CREB5, BEX2, RAVER2, CCNA2, GLUD1, SNRPD1, MAP3K7, GPX8, NASP, ISG20L2, SDAD1, XPO5, PSMD5, TMTC3, RPL9, ADI1, CKAP2, ARPP19, TUBA4A, SEL1L3, GLCE, DDX21, TRAPPC6B, MCM5, RPLP0, CKS1B, MACF1, CHMP2B, XBP1, ARL5B, OAF, GSAP, TCTN3, PYGB, ARL8B, TEX10, IFI44, SRC, PSME3IP1, GXYLT1, ERO1A, SYNCRIP, SLC9A1, HNRNPH3, RBM12, GPT2, EDEM1, SLC49A4, BABAM2, EFCAB14, SLC38A1, PCOLCE2, PMPCA, ADM2, HMGN4, FKBP1A, IL11, SLC8B1, CEP85, RCC2, QDPR, SRPRB, CLASP2, GRPEL2, CENPQ, ARPC5, STRAP, ACADM, YWHAZ, PABIR2, ERLIN1, MNS1, NAA50, ATPSCKMT, RPLP1, NR2C2AP, PIM1, NFYA, CCNG1

Column: 41598_2017_10189_MOESM1_ESM.xlsx-miR-34b_up_reg_genes-ILMN_Gene
Caption: and 1001 transcripts significantly changed upon introduction of miR-34b and miR-34c, respectively (Supplementary data **S1**)  Supplementary data S1
Genes (246): FST, AKIRIN1, MYL9, IL11RA, HSDL2, MSLN, TUBB6, DYRK2, ARHGAP17, FILIP1L, STX4, CUTC, ATP2B4, AGO2, SLC16A3, CMAS, MAP2K4, APCDD1L, MMADHC, TSC22D3, MYO18A, PKIA, CIAO2A, HABP4, SBNO2, MED28, FAM107B, ARHGEF18, RBPJ, SH2D5, SLC2A3, BICD2, UAP1, AHNAK, ALDH1A3, SOWAHC, UBR4, LPP, VPS41, DCBLD2, ZSCAN18, GSTM4, TPM1, LMTK3, RASD1, C4BPB, CMIP, CCDC106, KLC1, NTAN1, RELA, NFKB2, LCOR, RRAGC, SEC24C, ZNF185, FNBP1, ACOX3, CLIC3, COL5A1, DDAH1, TCIRG1, ACSS2, PLSCR3, RDH11, RBMS1, RRBP1, HIPK2, CMPK1, BIRC3, CAVIN1, CKB, CHRNB1, HIC2, PLIN3, ANKRD46, CMBL, FSCN1, LPAR1, TMEM131, TDG, PDLIM5, HSPB1, TYK2, RFNG, PANX2, NFATC2IP, ENTR1, GALT, ENC1, CFD, ZBTB4, SGSH, CLCN6, ZMAT3, REEP6, CNKSR3, LGALS8, STX3, APOL3, FAM43A, KLHL36, ZC2HC1A, MT1E, H2BC5, DENND5B, RIOK3, KLHDC3, ANGPTL4, MXD4, MT1F, DCTN5, SGK1, LACTB, TPRG1L, ADGRF1, IRF9, CTXN1, ABHD17C, MAN2A1, TNS3, RAB22A, YOD1, RPRD1A, PPP3CB, STAT3, NECAP2, ADRB2, SLC25A42, COLGALT2, KAT2B, PLXNB2, CDR2L, ALDH3B1, TIMP2, NFAT5, TMEM50B, ASB13, TSPAN5, MT1X, SP110, ALDOC, TMEM175, SERBP1, ITGB4, ZNF467, ADAM8, CMKLR2, HELZ2, HES6, CAP2, GFPT2, ARFGAP2, ALAS1, FKBP14, SERTAD2, MAMDC2, TIPE1, GRK4, SH3RF1, DNAJB14, NAMPT, MCOLN1, PLAT, CAT, GRAMD2B, DST, INPP5E, NFIX, SLC25A24, GPSM1, SERTAD4, SLC4A1AP, BTBD2, PRKCZ, PIK3R2, SPRYD3, RAB11FIP1, PBX3, RILPL2, TNK2, TNFRSF1B, ITPRIPL2, TUBB2A, GBP2, IDI1, GYG1, BRMS1, PAK2, MAP4K2, LYSMD2, RFTN1, CERK, PNKD, STC1, STAP2, ARHGAP22, AHNAK2, EHD1, GADD45A, VPS37C, ECHDC3, NEK6, SLC25A23, PI4KB, CAMK1D, ETFDH, GBP1, PEX11B, LATS2, PCDH7, GTF2I, NSMF, NAPRT, BRI3, KISS1, PTBP3, MORF4L1, HMGB2, KRT80, DUSP6, FLNC, LOXL4, TRIB1, ANO8, DLC1, EIF2S3, NR2F2, HMGCS1, PTPRF, OCEL1, TAP1, FBXO33, TFB1M, SIPA1, ANKRD9, LAMA5, GDI1, CCDC28B, SLC22A4, TSC1, IL10RB, ANKFY1, AXL, TBC1D23, ADM

Column: 41598_2017_10189_MOESM1_ESM.xlsx-miR-34c_down_reg_genes-ILMN_Gene
Caption: and 1001 transcripts significantly changed upon introduction of miR-34b and miR-34c, respectively (Supplementary data **S1**)  Supplementary data S1
Genes (434): MUC5AC, ACOX2, NUP62CL, CCNB1, RCC2, DNAJC24, YY1, STMN3, STK39, SURF4, PCNA, LAMC2, CERS5, PYGB, PHGDH, SIAH2, POM121C, CYB5B, COPS7B, H1-0, ARPP19, NSMCE4A, RPL14, DTL, FOXN3, TOP2A, IFRD2, PSME3, MCRIP1, VPS37A, SOCS2, NPAS2, F8A1, SEMA4D, UGT8, ID1, TYMS, XBP1, NUP210, ZNF580, TMEM43, RRAS2, MTDH, ZNF282, STRAP, KIF20A, PEF1, CTDSP1, CAP1, MET, FAM133A, FBXO5, LRRC40, F2RL1, PTTG1, PPP1R11, SMC4, RRAS, ENPP1, CCNE2, MTMR9, PRIM1, MYPOP, PLEKHA1, CAV1, SYNCRIP, TTC19, ZNF689, GNAI2, PER2, HTRA1, SEH1L, ADGRG1, SEMA4B, RAB11FIP2, PLEK2, CGGBP1, VPS4A, SLC35A4, SH3GL1, SDAD1, ATPAF1, ADO, PRTFDC1, AGR2, RPIA, DHX37, RPS6KA5, QDPR, RNF138, PYCR1, ARV1, FLOT2, EI24, HSPE1, H4C12, DNAJB9, ASNS, COL17A1, MAF1, PHF19, CDK6, ARSB, TTF2, THOC6, PLPP3, ATF4, SRPRA, STEAP1, HNRNPDL, MAP2K1, PRSS2, GLCE, SBDS, VCL, CDKN3, HELLS, RBBP7, FAM120AOS, IL11, KLF4, CTDSPL, EFCAB14, GNPDA1, DUT, MALL, PTGES, SLC44A1, TMEM97, TMEM181, ISY1, SH3PXD2A, E2F5, VEGFC, METTL1, HERC6, ETS1, MCM6, ADAM15, SLC8B1, JPT1, SEMA4F, HSBP1, SLC25A36, HMGN2, CDC23, MTA2, FGFRL1, HNRNPH3, SIDT2, ATP1B3, CCNA2, SIRT1, CCNG1, FUT8, MAD2L2, PARP1, TNC, CALCOCO2, IGFBP1, PPARG, RAVER2, ADIPOR2, TPBG, MSH6, GINS2, CASP2, CRTC3, TCF3, IFIT1, AP2S1, ZNF358, DEK, SCD5, FAM167A, UCN2, ULBP2, NUP214, VEGFA, ERLIN1, CENPU, DCAF7, TMPO, POLQ, FAM24B, CDC25A, PAICS, ISG20, PDCD4, ZDHHC8, HAS2, ZDHHC12, IMPDH1, PCOLCE2, GLRX5, RNF34, SLC6A9, OASL, CHRAC1, ID3, IFI44, PCLAF, ATP5IF1, SHMT1, CSF1R, DAAM1, RTL6, CERS6, FOXM1, SLC1A5, CREB3L2, PAQR3, CHD1, DDIT4, TMX4, HNRNPA2B1, CBX2, EZH2, NDC1, SGPP1, PAPOLA, NDRG1, TGIF2, TBC1D2, TSEN15, CDC42SE2, NFIL3, NAGPA, RNASEH2C, MPC1, IRAK2, TMUB1, ZP3, APH1A, GRN, GPT2, FOXN2, SATB2, NIBAN1, GJB2, MAMLD1, CTCFL, DMAC2, TMEM71, LYPLAL1, CFL1, HMGN4, GOLPH3L, ASAP1, EFHD2, PLPBP, ZDHHC16, ARL6IP6, LMAN2L, DUSP22, TRMT5, MOAP1, RAD21, NKIRAS2, OAF, LMCD1, HPSE, MED8, ITGA6, MPP4, LLPH, RNF38, ARSJ, ACSL4, STING1, CTSC, ADI1, CCDC15, MCM5, KLF13, GGH, RTN4, SUPT16H, ARAF, KIF11, TM7SF3, CDCA7, UBP1, RTL8A, CTSB, PTPRU, NAA50, ARHGDIB, RTL8B, SMPD1, CUX1, TMEM184B, MKX, THBD, HMGN5, ISG15, LMO4, PTMS, S100A3, COX20, GOLIM4, CUEDC1, ATG9A, ITPRIP, PRR11, HEBP1, FOXJ2, STOM, EIF2S2, TPI1, ZZZ3, B4GALT3, PEG10, PABIR2, FANCG, HSD17B10, LIG1, MMS19, CCND1, CALB2, ZNF395, E2F3, JADE2, HCFC1R1, E2F2, CD320, DDX60, TK1, ZMYND11, DNAJC9, STMN1, TAX1BP3, SLC37A4, IRAK1, NCAPD2, RTL8C, PRSS3, TMEM109, TUBB, NSA2, PKIA, PKP4, PDLIM7, HIRIP3, EME1, KIF4A, MCM3, STK40, RPL13A, PEA15, ABRAXAS2, NOTCH1, ARHGEF2, PSAT1, SLC44A2, HDAC1, CENPF, USP39, AKR1A1, B3GALNT1, MAP3K11, GINS3, PCK2, GNA12, FUCA2, CD68, MCM2, POLA1, PMF1, TBC1D13, TRIB3, DNM1L, EPCAM, TMEM158, UBA52, UROS, TPD52, THAP12, SHMT2, APP, ZNF22, SLC29A1, ARHGAP1, TGFBR2, EEF1A1, DEPDC1, FEM1A, ZNF281, ASXL1, ERGIC1, HERC5, LAMA3, NMU, SLCO4A1, EIF3H, LCLAT1, RGS17, TACSTD2, EVI5L, TUFT1, SPC25, R3HDM1, SCMH1, MKI67, LEF1, CSRP2, RAB31, CEP83, NOP56, EPAS1, CXCL8, TXNIP, STX1A, BEX2, FEN1, NAA60, GORASP2, UNG, S100A2, NFYC, RIC8B, CDK4, LDHA, FKBP1A, ADK, FOSL1, NRGN, VAMP2, PIGB, CDH4, TAF5, MCFD2, CCNJL, GMNN

Column: 41598_2017_10189_MOESM1_ESM.xlsx-miR-34c_up_reg_genes-ILMN_Gene
Caption: and 1001 transcripts significantly changed upon introduction of miR-34b and miR-34c, respectively (Supplementary data **S1**)  Supplementary data S1
Genes (395): TFAP2C, THBS1, ARFGAP2, TM7SF2, GARRE1, SEZ6L2, MITF, PTPRF, EHBP1L1, GPSM1, RND3, CSTF1, SP110, CPEB4, TGFB2, RGL1, PSMB8, CDK5, CASP4, UBR4, CPT2, SHC1, PTPRE, SDSL, ACOT7, NR3C2, CNKSR3, ANXA10, TFPT, TSC22D2, CMTM3, ANKRD37, LCOR, NABP1, PHLDA1, DFFA, SLC4A1AP, C4BPB, TXNRD2, PLK2, AP1M2, IQCK, AGO2, LYRM1, STX3, LZTFL1, SEC23B, CHMP5, NGF, RNF149, OMA1, TUBB3, FUCA1, CASP7, NRBP1, UBASH3B, CPA4, COL4A1, SPG7, IFI30, RAB11FIP1, UNC50, AKR1B10, TRIP6, SRXN1, PDHB, ARL2BP, BRD3OS, SQSTM1, ADGRF5, TPM1, TSC1, DYNLRB1, COMT, RTCA, PPP3CB, DKK1, HABP4, LMLN, EDN1, GLRX, SELENOM, FAM107B, ADM, BAK1, CTXN1, NUAK1, FLNC, TFB1M, SAMM50, STK3, IFNGR2, SEC24C, MED31, SLC25A43, INPP5E, CSNK1D, PLAT, ETFDH, MRPL36, UBXN11, DYRK2, MYL12A, IL1RAPL1, NOG, MLX, LZTR1, CIAO2A, ATG4A, ATP1B1, POLB, SPTAN1, TMEM9B, CSTF3, AKR1C3, PPIC, MCAT, ISCA1, TMEM175, AZIN1, CCDC24, TBC1D4, TDO2, MMADHC, RILPL1, KIF3B, STAT1, LGALS3BP, WDR19, FILIP1L, NECAP2, WWC1, IRF9, FST, DYNC2I1, PPM1H, CDR2L, ADGRF1, COL8A1, GDF15, TXNRD1, ABCC3, PDLIM5, SKIC2, TMEM156, CUL4B, COQ10B, NEK6, IL10RB, GCLM, ALDH3B1, IFT88, RIT1, SECISBP2L, TICAM1, ROPN1L, SSH3, LARP4, ALDOC, NPHP1, DPCD, SLC12A4, DDAH1, CLDN1, ZSCAN18, PLIN3, BSCL2, LGALS8, TRPT1, ERCC2, POLD4, MAMDC2, FLNB, TTC12, EZR, KRT80, DNAJB6, RNF167, OPLAH, SGSH, F3, PROCR, SLC25A24, NFKB2, LEPROT, NME3, SPA17, CAVIN2, MXD4, KISS1, SPSB2, MLLT11, TALDO1, DRG1, COPS8, PTBP3, PLSCR3, CORO2A, PLD3, ENC1, D2HGDH, RER1, PLXNB2, RAB32, VPS25, MX1, DUSP14, SCP2, HMOX1, SERTAD4, SLC25A42, DNAL1, TADA3, ALDH3A1, PLTP, NECAB3, ABCA1, SERPINB1, CUTC, CMIP, BFSP1, SERPINE1, PTGR1, DCP2, CYB5R1, CCN2, DUSP6, CETN2, MVP, TDG, TUBB2A, DDX47, SEC14L1, SLC25A20, CDK5R1, CEBPD, EVPL, NMT2, ANXA8L1, SRGN, ANKRD46, PTPRR, FBXW9, ZNF438, FHIP2A, GSTM4, UBE2L6, SH3BP4, DKK3, RBKS, ANGPTL4, RGS7, NXN, YJU2B, DRC9, ENTR1, LPAR1, DYNC2LI1, CRY1, APOLD1, KATNAL1, LRWD1, COL5A1, DUSP1, ZNF792, IL1B, TCTN1, DVL3, NSMF, SLC20A2, MBNL2, STC1, DYSF, PDP1, NCF2, NEK11, TAP1, BSDC1, LAYN, RHBDF2, SCML1, NIT2, KLC1, LIMCH1, EFEMP1, NCOA3, CLIC3, PEX11B, TIPARP, FSTL3, STUB1, TMEM120A, POLR1C, IKBKG, REEP6, PSENEN, IFI27, DLC1, MSLN, PLEKHB2, PACSIN2, NFATC2IP, SCO2, NAPB, CSF2RA, IFITM2, RGS20, ATP6V1F, ABCF2, APOBEC3F, UBE2H, HTATIP2, CPA3, DNTTIP1, AKIRIN1, RABL2B, YOD1, CAP2, CRACR2B, TTC4, MORN2, POMT1, PHAX, IFT38, TMEM134, MAPRE3, CMAS, OSCP1, MAP1B, IL12A, H2BC12, DNAAF11, BCCIP, MORF4L1, PIR, BRSK1, ALDH2, PKNOX2, DPH3, CDK10, CBR1, EMC6, ALDH1A3, TGIF1, PMEPA1, ANKRD13C, PUDP, SH3RF1, SMARCA2, ODF2L, OCEL1, NOL3, SPTBN1, ACSS2, CHPF, PYCARD, VIPR1, GRAMD2B, H2BC5, CPOX, IFITM3, RRAGC, PEX16, CABYR, GDI1, COASY, SGK1, PDHX, EIF2S3, KCTD10, RAB40B, CLIC6, CNN3, RGS19, NR2F2, RIOK3, TRIP4, PANX2, TPRG1L, H2AC6, LACTB, ATP6V0B, PLAC8, ERLIN2, UNKL, PSMC4, OSGIN1, MAN2A1, FNBP1, BPHL, GABARAPL1, PARP3, RBMS1, LY96, SOWAHC

Column: 41598_2017_10189_MOESM2_ESM.xlsx-miR-34b_vs_Target_Scan_34b-5p-Down_reg_Genes_total_193
Caption: miR-34b-5p targets and 14% of the up-regulated transcripts were predicted miR-34b-5p targets (Supplementary data **S2**)  Supplementary data S2
Genes (193): RNF4, E2F5, ACTR1A, HSD17B10, HDAC1, S100A16, ATP6V0A2, MCM5, HMBS, MAP3K7, MNS1, SYNCRIP, ACTL6A, RBM12, STK40, VEGFA, NFYA, ARHGAP1, AGR2, ARL5B, PARN, ATP1B3, B4GALT3, PTPRG, NUP62CL, AP2S1, ERI1, SSR2, RAD50, PURB, KCTD9, SLC25A36, ENPP4, HNRNPC, PLEKHA1, ADORA2B, TGFBI, PABIR2, MEA1, UBE2L3, VPS36, API5, CDK6, DDX21, GFM1, ZC3H15, MED19, OSBPL9, PXDN, WASHC5, LSM10, RAB31, CAV1, DCAF7, KRT81, HEG1, CLASP2, VCL, ISG20L2, ERLIN1, ZZZ3, SLC9A1, CGGBP1, SLC29A1, XPO5, ELAVL1, RALA, CCDC59, LHFPL2, AP3M1, FEM1A, DHX40, COQ9, PSMD5, AP3M2, BABAM2, CHRAC1, SNX17, TUFT1, SHMT1, AP1S2, ADI1, MTMR6, CTSB, DNAJC10, LCP1, P3H2, SLC35A4, ADGRG1, CKAP2, USP3, ATP5PB, DAAM1, THAP12, TCF3, SH3GL1, SPG21, NEU1, DIP2B, SURF4, PFKFB3, PAPSS2, HOXC8, STRAP, HERC6, TPBG, DNM1L, TMEM181, CTDSPL, TGFBR2, TRAPPC6B, SRP72, DNAJC25-GNG10, G6PC3, PREPL, OTUB2, PTPRU, LRRC58, VAMP3, DPAGT1, IGFBP1, STK26, XRCC6, TSKU, XBP1, QDPR, TRAM2, ARL4A, SRC, MTDH, GLCE, PGRMC2, ATPSCKMT, PTP4A2, TENT5A, APH1A, CREB5, RCC2, MET, HEATR1, SRA1, FERMT1, ANKRD52, SNIP1, PRKAG1, SKP1, PYGB, CEP55, TMEM97, REEP5, CTH, NEDD4, CCNG1, GNG10, RAB10, TMED2, STK4, JPT1, RFC5, YWHAZ, SDAD1, PPP1R11, SLC25A13, RPLP1, STK39, TARBP2, MAK16, LNPK, LMAN2L, APP, ISG20, NOTCH1, FERMT2, DTL, ARPP19, STX6, FGFRL1, MAPKAPK3, SNX12, HPCAL1, NUP153, PNPO, SRI, IGFBP3, PSME3, HMGN4, SINHCAF, ZMPSTE24, SGPP1, AGPAT5, RPL14, MYNN, RRAS2

Column: 41598_2017_10189_MOESM2_ESM.xlsx-miR-34b_vs_Target_Scan_34b-5p-Up_reg_Genes_total_42
Caption: miR-34b-5p targets and 14% of the up-regulated transcripts were predicted miR-34b-5p targets (Supplementary data **S2**)  Supplementary data S2
Genes (41): CNKSR3, TSC1, PIK3R2, STX4, NFAT5, YOD1, GBP2, STC1, IL10RB, ANKFY1, MXD4, BICD2, NFIX, H2BC5, TPRG1L, GSTM4, FNBP1, ECHDC3, MYO18A, APCDD1L, ITPRIPL2, BTBD2, AHNAK, MAP4K2, LPP, ALAS1, PEX11B, DCTN5, HIPK2, PAK2, RRAGC, PTPRF, HMGB2, EHD1, ALDH1A3, NEK6, SLC25A42, VPS41, CMBL, MYL9, ZMAT3

Column: 41598_2017_10189_MOESM2_ESM.xlsx-miR-34c_vs_Target_Scan-Down_reg_Genes_total_94
Caption: miR-34b-5p targets and 14% of the up-regulated transcripts were predicted miR-34b-5p targets (Supplementary data **S2**)  Supplementary data S2
Genes (94): GORASP2, TMEM109, VCL, ERGIC1, SATB2, EVI5L, ADK, RNF34, KLF4, TTC19, DAAM1, E2F5, MCFD2, FOSL1, ARSJ, PER2, DCAF7, DNAJC24, VPS37A, MTA2, ARHGAP1, SRPRA, COPS7B, CCNE2, TMEM97, PKP4, PKIA, LMAN2L, TPD52, MTMR9, LRRC40, SEMA4F, CSF1R, ZNF282, VAMP2, SLC44A2, LYPLAL1, ADO, MAP2K1, CASP2, CTDSPL, GOLPH3L, MET, CDH4, FAM167A, FLOT2, FOXN2, PDCD4, RGS17, SEH1L, LEF1, TM7SF3, CDK6, TGIF2, TBC1D13, YY1, NOTCH1, FAM133A, ADIPOR2, SGPP1, ZDHHC16, SEMA4B, ACSL4, TAF5, CCND1, HSBP1, E2F3, ZNF281, APH1A, GLCE, VPS4A, STX1A, ARPP19, ATG9A, RRAS, HDAC1, PEA15, SURF4, LDHA, CUEDC1, CDC25A, UBP1, PEG10, TMEM184B, PPP1R11, RIC8B, GNAI2, JADE2, FOXJ2, ABRAXAS2, SIDT2, FUT8, PHF19, CHD1
